Paper: PMC6856882
Source: Rummagene, which extracts columns of genes from supplementary tables. Genes are given as human symbols even where the study used another organism, and not in the table's order.

Column: jcav10p6761.nxml--Unnamed_0
Caption: Logistic regression analyses of 7 targeted genes in Huashan cohort were shown in table **2**  Univariate and Multivariate logistic regression analysis of 7 methylation assaysHOXA9ONECUT2PCDH17PENKTWIST1VIMZNF154
Genes (7): HOXA9, ONECUT2, PCDH17, PENK, TWIST1, VIM, ZNF154
